Gene lists read by software from the paper's tables and supplementary files (Rummagene). Names were converted to human gene symbols, whatever the organism studied; row order is not kept.

Genes (1060): A4GALT, AAAS, AARS1, ABCA3, ABCB1, ABCB10, ABCC10, ABCG2, ACAA1, ACACA, ACADM, ACE, ACER3, ACIN1, ACLY, ACP5, ACSF3, ACY1, ADH1A, ADI1, ADO, ADPRM, AGA, AGXT, AGXT2, AK6, ALDH18A1, ALDH5A1, ALDH7A1, ALG1, ALG10, ALG11, ALG12, ALG13, ALG14, ALG2, ALG5, ALG6, ALG8, ALG9, ALYREF, AMFR, ANAPC10, ANAPC11, ANAPC5, AOC1, AOC3, AP1B1, AP1G1, AP2M1, AP2S1, AP4E1, AP4M1, APC2, APEX2, APRT, AQR, ARFGAP1, ARHGAP31, ARMC3, ARPC2, ARPC3, ARPC4, ARPC5, ASAH2, ASPSCR1, ATG12, ATG13, ATG16L1, ATG3, ATG5, ATG7, ATM, ATOX1, ATP2A1, ATXN3, AUH, BCAP31, BCAS2, BCKDHA, BCKDHB, BCR, BECN1, BET1, BIN2, BLM, BMS1, BNIP1, BRAP, BRCA2, BRIP1, BUB1, BUB3, BUD31, C1D, C1QBP, CAB39, CACYBP, CALR, CAMK1, CAMKK2, CAMKMT, CANX, CAPZB, CARS1, CCDC12, CCNA2, CCNB1, CCNH, CCNT1, CDC16, CDC20, CDC23, CDC27, CDC40, CDC45, CDC5L, CDC6, CDC7, CDH1, CDIPT, CDK2, CDK7, CDKN2A, CER1, CFL1, CHD4, CHMP1A, CHMP2A, CHMP2B, CHMP4A, CHMP5, CHMP6, CHMP7, CKS1B, CLNS1A, CLP1, CLTC, CMPK1, CNOT1, CNOT10, CNOT2, CNOT3, CNOT4, CNOT6, CNOT9, COL4A5, COP1, COQ2, COQ3, COQ5, COQ6, COX10, COX11, COX15, COX17, COX5B, COX6A1, COX6B1, CPOX, CPSF1, CPSF2, CPSF3, CPSF4, CRY1, CRY2, CS, CSNK1E, CSNK2B, CST3, CSTF2, CSTF3, CTNNBL1, CTNS, CTSB, CTSF, CTSH, CTSL, CTU1, CUL1, CUL3, CWC15, CXADR, CYC1, CYCS, CYP51A1, DAD1, DARS1, DBI, DBT, DCP1B, DCP2, DCTPP1, DDB1, DDB2, DDX21, DDX23, DDX39B, DDX3X, DDX42, DDX46, DDX5, DDX6, DECR2, DEGS1, DET1, DGAT1, DHCR24, DHCR7, DHODH, DHX15, DHX16, DHX36, DHX38, DHX8, DICER1, DIS3, DKC1, DLAT, DLD, DLST, DMC1, DNA2, DNAJA2, DNAJB11, DNAJB12, DNAJC3, DNM1, DNMBP, DNMT1, DNMT3A, DPAGT1, DPM1, DPM3, DPP4, DPYD, DPYS, DUSP5, ECH1, EDC4, EDEM1, EDEM2, EEF1A1, EEF1G, EEF2, EFTUD2, EHD1, EIF1, EIF2AK4, EIF2B1, EIF2B2, EIF2B3, EIF2B4, EIF2B5, EIF2S1, EIF2S2, EIF2S3, EIF3A, EIF3B, EIF3C, EIF3D, EIF3E, EIF3F, EIF3G, EIF3H, EIF3I, EIF3J, EIF4E, EIF4G1, EIF5, EIF5B, EIF6, ELF3, ELOC, ELOVL4, EME1, EMG1, ENG, EOGT, EP300, EPRS1, ERCC1, ERCC2, ERCC5, ERCC6, ERCC8, ERN1, ERO1A, ETHE1, EXO1, EXOC2, EXOC3, EXOC4, EXOC7, EXOSC1, EXOSC10, EXOSC3, EXOSC4, EXOSC5, EXOSC6, EXOSC7, EXOSC8, EXOSC9, EXT1, EZH2, FAH, FAHD1, FAN1, FANCD2, FANCI, FANCL, FANCM, FARSA, FARSB, FCF1, FCSK, FDPS, FEN1, FIP1L1, FIS1, FMN2, FNTA, FNTB, FPGS, FUCA1, FUS, FXN, G6PD, GABARAP, GANAB, GAPDH, GAR1, GBF1, GCH1, GEMIN2, GFUS, GGH, GLB1, GLDC, GLO1, GNAT3, GNB1, GNPNAT1, GOSR1, GOSR2, GOT1, GOT2, GPD1, GPI, GPT, GSK3B, GSN, GSR, GTF2B, GTF2H5, GTPBP4, H2BC21, HAAO, HARS1, HAT1, HBS1L, HDAC11, HDAC6, HEATR1, HGD, HIBCH, HLCS, HMGCR, HNRNPUL1, HPD, HPSE, HPSE2, HSBP1, HSD17B12, HSP90AB1, HSPA4, HSPA5, HSPBP1, HTRA2, HUWE1, HYOU1, IARS1, ICMT, IDE, IDH1, IFI30, ILK, IMP3, IMP4, IPO7, IPPK, IRAK1, IRAK4, IST1, ITPK1, IVD, KARS1, KAT2B, KLK15, KPNB1, LARS1, LCLAT1, LEMD3, LETM1, LGALS1, LGMN, LIG1, LIG4, LIPA, LITAF, LMBRD1, LMLN, LSG1, LSM1, LSM3, LSM4, LSM5, LSM6, LSM7, LSM8, LTA4H, LYPLA2, LYST, MAD2L2, MAGOH, MAP2K1, MAP3K20, MAP3K3, MARCHF6, MBTPS1, MBTPS2, MCAT, MCM2, MCM3, MCM4, MCM5, MCM6, MCM7, MCRS1, MDH1, MDH2, MDN1, MECR, MED13, MED14, MED17, MED27, MEF2A, MEF2C, MGAT1, MGAT3, MGLL, MIF, MINPP1, MIOX, MLF1, MLH1, MLH3, MLST8, MNAT1, MOCS1, MOCS3, MOGAT2, MOGS, MPG, MPHOSPH10, MPV17, MRE11, MRS2, MSH2, MSH3, MSH6, MSMB, MT-ND2, MT-ND5, MTFMT, MTOR, MUS81, MVD, MYB, NAE1, NAGLU, NAPA, NARS1, NAT10, NBEAL2, NBN, NCAPG, NCAPH, NCBP2, NCKAP1, NCOR1, NCSTN, NDC1, NDUFA1, NDUFA12, NDUFA13, NDUFA2, NDUFA5, NDUFA6, NDUFA8, NDUFA9, NDUFAB1, NDUFB10, NDUFB7, NDUFB9, NDUFS1, NDUFS2, NDUFS3, NDUFS4, NDUFS5, NDUFS7, NDUFS8, NDUFV1, NDUFV2, NEDD4, NEIL3, NFYA, NFYB, NFYC, NHP2, NIT2, NMD3, NMNAT1, NOA1, NOB1, NOL6, NOP10, NOP53, NOP56, NOP58, NOTUM, NPC1, NPLOC4, NPR1, NSF, NTPCR, NUCLEOLIN, NUDT21, NUDT7, NUP107, NUP133, NUP155, NUP160, NUP188, NUP205, NUP210, NUP35, NUP42, NUP43, NUP50, NUP54, NUP58, NUP62, NUP85, NUP88, NUP93, NUP98, OGDH, OGG1, OGT, OPLAH, ORC1, ORC2, ORC3, ORC4, ORC5, ORC6, OS9, OTC, OTUB1, OTUD5, P4HB, PABPN1, PAF1, PAICS, PAPSS1, PARN, PATL1, PCF11, PCNA, PCYOX1, PCYT1A, PCYT2, PDCD6IP, PDHA1, PDHB, PDIA6, PDPK1, PELO, PEX1, PEX10, PEX11B, PEX12, PEX13, PEX14, PEX16, PEX19, PEX2, PEX3, PEX5, PEX6, PEX7, PFKFB3, PGAM5, PGD, PGLS, PGP, PHAX, PHF5A, PHYH, PI4KA, PI4KB, PIAS1, PIGA, PIGB, PIGC, PIGG, PIGH, PIGK, PIGL, PIGM, PIGN, PIGO, PIGP, PIGQ, PIGS, PIGT, PIGU, PIGV, PIGW, PIGX, PIK3C2A, PIK3R4, PIKFYVE, PIPOX, PLA2G15, PLK3, PLRG1, PMS2, PNN, POFUT2, POLA1, POLA2, POLD1, POLD2, POLD3, POLD4, POLE, POLE2, POLE3, POLH, POLK, POLL, POLR1C, POLR1E, POLR2A, POLR2B, POLR2C, POLR2D, POLR2E, POLR2F, POLR2G, POLR2H, POLR2I, POLR2J, POLR3A, POLR3B, POLR3C, POLR3D, POLR3F, POLR3G, POLR3H, POMP, POP1, POP4, POP5, PPCDC, PPIE, PPIH, PPIL1, PPIL2, PPOX, PPP2R3A, PPP4C, PPP5C, PQBP1, PRCC, PRCP, PRDX6, PREB, PREP, PRKAA2, PRMT1, PRMT5, PRODH, PRORP, PRPF19, PRPF3, PRPF31, PRPF38A, PRPF38B, PRPF4, PRPF6, PRPF8, PRR5, PRR7, PRR9, PRUNE1, PSAP, PSEN1, PSENEN, PSMA1, PSMA2, PSMA3, PSMA4, PSMA5, PSMA6, PSMA7, PSMB1, PSMB2, PSMB3, PSMB4, PSMB5, PSMB6, PSMB7, PSMC1, PSMC2, PSMC3, PSMC4, PSMC5, PSMC6, PSMD1, PSMD11, PSMD12, PSMD13, PSMD14, PSMD2, PSMD3, PSMD4, PSMD6, PSMD7, PSMD8, PSME4, PTDSS2, PTEN, PTGES2, PTGS1, PTPA, PTPRJ, PWP2, PXMP2, PYM1, RAB11A, RAB1A, RAB2A, RAB5C, RAB7A, RAB8A, RAC1, RACK1, RAD1, RAD17, RAD50, RAD51, RAD51B, RAD51C, RAD51D, RAD54L, RAE1, RAN, RANBP1, RANBP3, RANGAP1, RARS1, RBL1, RBM17, RBM22, RBM25, RBM28, RBM8A, RBMX, RBX1, RCE1, RCL1, RDH12, REV1, RFC1, RFK, RHOT1, RIF1, RIOK1, RIOK2, RMI1, RMI2, RNASEH2A, RNASEH2B, RNASEH2C, RNF5, RNMT, RNPS1, RPA1, RPA2, RPA3, RPLP1, RPN1, RPN2, RPS2, RRM1, RRM2, RUVBL1, SAE1, SAP18, SART1, SBDS, SC5D, SCD, SDHA, SDHB, SEC13, SEC24B, SEC61A1, SEC61B, SEC63, SELENOI, SETD2, SETMAR, SF3A1, SF3A2, SF3A3, SF3B1, SF3B2, SF3B3, SF3B4, SF3B5, SF3B6, SFRP4, SGPL1, SGPP1, SIAH1, SIL1, SIRT6, SKIC2, SKIC8, SKP1, SKP2, SLC25A17, SLC31A1, SLC38A2, SLC40A1, SLC7A1, SLU7, SMARCAD1, SMC1A, SMC2, SMC3, SMC4, SMG1, SMG7, SMNDC1, SMOX, SNAP25, SNF8, SNRNP200, SNRNP40, SNRNP70, SNRPA, SNRPA1, SNRPB, SNRPB2, SNRPC, SNRPD1, SNRPD2, SNRPD3, SNRPE, SNRPF, SNRPG, SNU13, SNUPN, SNW1, SOD2, SORD, SPART, SPCS1, SPCS2, SPCS3, SPG21, SPHK1, SPO11, SPOP, SQLE, SRD5A3, SRF, SRP14, SRP54, SRP68, SRP72, SRP9, SRPRA, SRPRB, SRR, SRRM1, SRSF10, SRSF2, SRSF7, SSR1, SSR2, SSU72, SSX2IP, STAMBP, STIP1, STK36, STRAP, STUB1, STX16, STX18, STX5, STX6, STX7, STXBP1, SUGCT, SUGT1, SYF2, SYMPK, SYVN1, TAF1, TAF10, TAF11, TAF12, TAF13, TAF2, TAF4, TAF5, TAF6, TAF7, TAF8, TAF9B, TARS1, TAT, TBCE, TBL3, TBP, TBX1, TCERG1, TECR, TELO2, TERT, TGS1, THOC1, THOC2, THOC3, THOC5, THOC6, THOC7, THOP1, TIMM23, TKFC, TM7SF2, TMEM37, TOP3A, TPI1, TPR, TPSG1, TREH, TRIP12, TRIT1, TRRAP, TSG101, TST, TTK, TUBB, TXNDC5, TXNL4A, U2AF1, U2AF2, U2SURP, UAP1, UBA3, UBC, UBE2A, UBE2C, UBE2G1, UBE2H, UBE2I, UBE2J1, UBE2J2, UBE2K, UBE2M, UBE2N, UBE2O, UBE2S, UBE2T, UBE2W, UBE3B, UBE4B, UBR4, UBXN6, UFD1, UGDH, UGP2, UMPS, UPB1, UPF1, UPF2, UPF3A, UQCR10, UQCRB, UQCRFS1, UQCRH, URM1, USE1, USP10, USP39, USP7, UTP15, UTP18, UTP4, UTP6, UXS1, VAC14, VAMP7, VARS1, VCP, VDAC2, VPS25, VPS26A, VPS29, VPS35, VPS36, VPS45, VPS4A, VTA1, VTI1B, WARS1, WASHC3, WASHC4, WASHC5, WBP1, WBP11, WDR36, WDR43, WDR48, WDR82, WEE1, XAB2, XDH, XPC, XPO1, XPO5, XPOT, XRCC2, XRCC3, XRCC4, XRCC5, XRCC6, XRN2, YARS1, YKT6, YWHAE, ZMPSTE24
Column: pnas.1822129116.sd02.xlsx-Dataset_S2-Unnamed_63

Genes (1030): A4GALT, AAAS, AARS1, ABCA3, ABCB1, ABCB10, ABCC10, ACAA1, ACACA, ACADM, ACE, ACER3, ACIN1, ACLY, ACP5, ACSF3, ACY1, ADH1A, ADI1, ADO, AGA, AGXT, AGXT2, AK6, ALDH18A1, ALDH5A1, ALDH7A1, ALG1, ALG10, ALG11, ALG12, ALG13, ALG14, ALG2, ALG3, ALG5, ALG6, ALG8, ALG9, ALYREF, AMFR, ANAPC10, ANAPC11, ANAPC5, AOC1, AOC3, AP1B1, AP1G1, AP2M1, AP2S1, AP4E1, AP4M1, APC2, APRT, AQR, ARFGAP1, ARHGAP31, ARMC3, ARPC2, ARPC3, ARPC4, ARPC5, ASAH2, ASPSCR1, ATG12, ATG13, ATG16L1, ATG3, ATG5, ATG7, ATM, ATOX1, ATP2A1, ATXN3, AUH, BCAP31, BCAS2, BCKDHA, BCR, BECN1, BET1, BIN2, BLM, BMS1, BNIP1, BRAP, BRCA2, BRIP1, BUB1, BUB3, BUD31, C1D, C1QBP, CAB39, CACYBP, CALR, CAMKK2, CAMKMT, CANX, CAPZB, CARS1, CCDC12, CCNA2, CCNB1, CCNH, CCNT1, CDC16, CDC20, CDC23, CDC27, CDC40, CDC45, CDC5L, CDC6, CDC7, CDH1, CDIPT, CDK2, CDK7, CDKN2A, CER1, CFL1, CHD4, CHMP1A, CHMP2A, CHMP2B, CHMP4A, CHMP5, CHMP6, CHMP7, CKS1B, CLNS1A, CLP1, CLTC, CMPK1, CNOT1, CNOT10, CNOT2, CNOT3, CNOT4, CNOT6, CNOT9, COL4A5, COP1, COQ2, COQ3, COQ5, COQ6, COX10, COX11, COX17, COX5B, COX6A1, COX6B1, CPOX, CPSF1, CPSF2, CPSF4, CRY1, CRY2, CS, CSNK1E, CSNK2B, CST3, CSTF2, CSTF3, CTNNBL1, CTNS, CTSB, CTSF, CTSH, CTSL, CTU1, CUL1, CUL3, CWC15, CXADR, CYC1, CYCS, CYP51A1, DAD1, DARS1, DBI, DBT, DCP1B, DCP2, DCTPP1, DDB1, DDB2, DDX23, DDX39B, DDX3X, DDX42, DDX46, DDX5, DDX6, DECR2, DEGS1, DET1, DGAT1, DHCR24, DHCR7, DHODH, DHX15, DHX16, DHX36, DHX38, DHX8, DICER1, DIS3, DKC1, DLAT, DLD, DLST, DMC1, DNA2, DNAJA2, DNAJB11, DNAJB12, DNAJC3, DNM1, DNMBP, DNMT1, DPAGT1, DPM1, DPM3, DPP4, DPYD, DUSP5, ECH1, EDC4, EDEM1, EDEM2, EEF1A1, EEF1G, EEF2, EFTUD2, EHD1, EIF1, EIF2AK4, EIF2B1, EIF2B2, EIF2B3, EIF2B4, EIF2B5, EIF2S1, EIF2S2, EIF2S3, EIF3A, EIF3B, EIF3C, EIF3D, EIF3E, EIF3F, EIF3G, EIF3H, EIF3J, EIF4A3, EIF4E, EIF4G1, EIF5B, EIF6, ELF3, ELOC, ELOVL4, EME1, EMG1, ENG, EOGT, EP300, EPRS1, ERCC1, ERCC2, ERCC3, ERCC5, ERCC6, ERCC8, ERN1, ERO1A, ETHE1, EXO1, EXOC2, EXOC3, EXOC4, EXOC7, EXOSC1, EXOSC10, EXOSC3, EXOSC4, EXOSC5, EXOSC7, EXOSC8, EXOSC9, EXT1, EZH2, FAH, FAHD1, FAN1, FANCD2, FANCI, FANCL, FANCM, FARSA, FCF1, FCSK, FDPS, FEN1, FIP1L1, FIS1, FMN2, FNTA, FNTB, FPGS, FUCA1, FUS, FXN, G6PD, GABARAP, GANAB, GAPDH, GAR1, GBF1, GCH1, GFUS, GGH, GLB1, GLDC, GLO1, GNAT3, GNB1, GNPNAT1, GOSR1, GOSR2, GOT1, GOT2, GPD1, GPI, GPT, GSK3B, GSN, GSR, GTF2B, GTPBP4, H2BC21, HAAO, HARS1, HAT1, HBS1L, HDAC11, HDAC6, HEATR1, HGD, HIBCH, HLCS, HMGCR, HNRNPUL1, HPD, HPSE, HPSE2, HSBP1, HSD17B12, HSP90AB1, HSPA4, HSPA5, HSPBP1, HTRA2, HUWE1, HYOU1, IARS1, ICMT, IDE, IDH1, IFI30, IMP4, IPMK, IPO7, IPPK, IRAK1, IRAK4, IST1, ISY1, ITPK1, IVD, KARS1, KAT2B, KLK15, KPNB1, LARS1, LCLAT1, LEMD3, LETM1, LGALS1, LGMN, LIG1, LIG4, LIPA, LITAF, LMBRD1, LMLN, LSG1, LSM1, LSM3, LSM4, LSM5, LSM6, LSM7, LSM8, LTA4H, LYPLA2, LYST, MAD2L2, MAGOH, MAP2K1, MAP3K20, MAP3K3, MBTPS1, MBTPS2, MCAT, MCM2, MCM3, MCM4, MCM5, MCM6, MCM7, MCRS1, MDH1, MDH2, MDN1, MECR, MED13, MED14, MED17, MED27, MEF2A, MEF2C, MGAT1, MGAT3, MGLL, MIF, MINPP1, MIOX, MLF1, MLH1, MLST8, MNAT1, MOCS1, MOCS3, MOGAT2, MOGS, MPG, MPHOSPH10, MPV17, MRE11, MRS2, MSH2, MSH3, MSH6, MSMB, MT-CO2, MTFMT, MTOR, MUS81, MVD, MYB, NAE1, NAGLU, NAPA, NARS1, NAT10, NBEAL2, NBN, NCAPG, NCAPH, NCBP1, NCBP2, NCKAP1, NCOR1, NCSTN, NDC1, NDUFA1, NDUFA12, NDUFA13, NDUFA2, NDUFA5, NDUFA6, NDUFA8, NDUFA9, NDUFAB1, NDUFB10, NDUFB7, NDUFB9, NDUFS1, NDUFS2, NDUFS3, NDUFS4, NDUFS5, NDUFS6, NDUFS7, NDUFS8, NDUFV2, NEDD4, NEIL3, NFYA, NFYB, NFYC, NHP2, NIT2, NMD3, NMNAT1, NOA1, NOB1, NOL6, NOP10, NOP53, NOP56, NOP58, NOTUM, NPC1, NPLOC4, NPR1, NSF, NTPCR, NUCLEOLIN, NUDT21, NUDT7, NUP107, NUP133, NUP155, NUP160, NUP188, NUP205, NUP210, NUP214, NUP35, NUP42, NUP43, NUP50, NUP54, NUP58, NUP62, NUP85, NUP88, NUP93, NUP98, OGDH, OGG1, OGT, OPLAH, ORC1, ORC3, ORC5, ORC6, OS9, OTC, OTUB1, OTUD5, P4HB, PABPN1, PAF1, PAICS, PAPSS1, PARN, PATL1, PCF11, PCNA, PCYOX1, PCYT1A, PCYT2, PDCD6IP, PDHA1, PDHB, PDIA6, PDPK1, PELO, PEX1, PEX10, PEX11B, PEX12, PEX13, PEX14, PEX16, PEX2, PEX3, PEX5, PEX6, PEX7, PFKFB3, PGAM5, PGD, PGLS, PGP, PHAX, PHF5A, PHYH, PI4KA, PI4KB, PIAS1, PIGA, PIGB, PIGC, PIGF, PIGG, PIGH, PIGK, PIGL, PIGM, PIGN, PIGO, PIGP, PIGQ, PIGS, PIGT, PIGU, PIGV, PIGW, PIGX, PIK3C2A, PIK3R4, PIKFYVE, PLA2G15, PLK3, PLRG1, PMS2, PNN, POFUT2, POLA1, POLA2, POLD1, POLD2, POLD3, POLE, POLE2, POLE3, POLH, POLK, POLL, POLR1C, POLR1E, POLR2A, POLR2B, POLR2C, POLR2D, POLR2E, POLR2F, POLR2G, POLR2H, POLR2I, POLR2J, POLR2K, POLR3A, POLR3B, POLR3C, POLR3D, POLR3E, POLR3F, POLR3G, POLR3H, POMP, POP1, POP4, POP5, PPCS, PPIH, PPIL1, PPOX, PPP2R3A, PPP4C, PPP5C, PQBP1, PRCC, PRCP, PRDX6, PREB, PREP, PRKAA2, PRMT1, PRMT5, PRODH, PRORP, PRPF19, PRPF3, PRPF31, PRPF38A, PRPF38B, PRPF4, PRPF6, PRPF8, PRR5, PRR7, PRUNE1, PSAP, PSEN1, PSMA1, PSMA2, PSMA3, PSMA4, PSMA5, PSMA6, PSMA7, PSMB1, PSMB2, PSMB3, PSMB4, PSMB5, PSMB6, PSMB7, PSMC1, PSMC2, PSMC3, PSMC4, PSMC5, PSMC6, PSMD1, PSMD11, PSMD12, PSMD13, PSMD14, PSMD2, PSMD3, PSMD4, PSMD6, PSMD7, PSMD8, PSME4, PTDSS2, PTEN, PTGES2, PTGS1, PTPA, PTPRJ, PWP2, PXMP2, PYM1, RAB11A, RAB1A, RAB2A, RAB5C, RAB7A, RAB8A, RAC1, RACK1, RAD1, RAD17, RAD50, RAD51, RAD51B, RAD51C, RAD51D, RAD54L, RAE1, RAN, RANBP1, RANBP3, RANGAP1, RARS1, RBL1, RBM17, RBM22, RBM25, RBM28, RBM8A, RBMX, RBX1, RCE1, RCL1, RDH12, REV1, RFC1, RFK, RHOT1, RIF1, RIOK1, RIOK2, RMI1, RNASEH2A, RNASEH2B, RNASEH2C, RNF5, RNMT, RNPS1, RPA1, RPA2, RPA3, RPLP1, RPN1, RPN2, RPS2, RRM1, RRM2, RUVBL1, SAE1, SAP18, SART1, SBDS, SC5D, SCD, SDHA, SDHB, SEC13, SEC24B, SEC61A1, SEC61B, SEC61G, SEC63, SELENOI, SETD2, SETMAR, SF3A2, SF3A3, SF3B1, SF3B2, SF3B3, SF3B4, SF3B5, SF3B6, SFRP4, SGPP1, SIAH1, SIL1, SIRT6, SKIC2, SKIC8, SKP1, SKP2, SLC25A17, SLC31A1, SLC38A2, SLC40A1, SLC7A1, SLU7, SMARCAD1, SMC1A, SMC2, SMC3, SMC4, SMG1, SMG7, SMNDC1, SMOX, SNAP25, SNF8, SNRNP200, SNRNP40, SNRNP70, SNRPA, SNRPA1, SNRPB2, SNRPC, SNRPD1, SNRPD2, SNRPD3, SNRPE, SNRPF, SNRPG, SNU13, SNUPN, SNW1, SOD2, SORD, SPART, SPCS1, SPCS2, SPCS3, SPG21, SPHK1, SPO11, SPOP, SQLE, SRD5A3, SRP14, SRP54, SRP68, SRP72, SRP9, SRPRA, SRPRB, SRRM1, SRSF10, SRSF2, SRSF7, SSR1, SSR2, SSU72, SSX2IP, STAMBP, STIP1, STK36, STRAP, STUB1, STX16, STX18, STX5, STX6, STX7, STXBP1, SUGCT, SUGT1, SYF2, SYMPK, SYVN1, TAF1, TAF10, TAF11, TAF12, TAF2, TAF4, TAF5, TAF6, TAF7, TAF8, TAF9B, TARS1, TAT, TBCE, TBL3, TBP, TBX1, TCERG1, TECR, TELO2, TERT, TGS1, THOC1, THOC2, THOC3, THOC5, THOC6, THOC7, THOP1, TIMM23, TKFC, TM7SF2, TMEM37, TOP3A, TPI1, TPR, TPSG1, TREH, TRIP12, TRIT1, TRRAP, TSG101, TST, TTK, TUBB, TXNDC5, TXNL4A, U2AF1, U2AF2, U2SURP, UAP1, UBA3, UBE2A, UBE2C, UBE2G1, UBE2H, UBE2I, UBE2J1, UBE2J2, UBE2K, UBE2M, UBE2N, UBE2O, UBE2S, UBE2T, UBE2W, UBE3B, UBE4B, UBR4, UFD1, UGDH, UGP2, UMPS, UPB1, UPF1, UPF2, UPF3A, UQCR10, UQCRB, UQCRFS1, UQCRH, URM1, USE1, USP10, USP39, USP7, UTP15, UTP4, UTP6, UXS1, VAC14, VAMP7, VARS1, VCP, VDAC2, VPS25, VPS26A, VPS29, VPS36, VPS45, VPS4A, VTA1, VTI1B, WARS1, WASHC3, WASHC4, WASHC5, WBP1, WBP11, WDR36, WDR43, WDR48, WDR82, WEE1, XAB2, XDH, XPC, XPO1, XPO5, XPOT, XRCC2, XRCC3, XRCC4, XRCC5, XRCC6, XRN2, YARS1, YKT6, YWHAE, ZMPSTE24
Column: pnas.1822129116.sd03.xlsx-Dataset_S3-Unnamed_63

Paper: PMC6708331
